Paper: PMC9228273
Gene lists read by software from the paper's tables and supplementary files (Rummagene). Names were converted to human gene symbols, whatever the organism studied; row order is not kept.

Column: ncrna-08-00035.nxml--Biomarker
Caption: and summarizing information to provide specific differentially expressed molecules as new biomarkers for RA (**Table 2**)  Examples of biomarkers in literature with potential clinical use in RAPCNTAFF2SIAERSAD2LY6EIFI60.82WIF1MXASOSTDC1
Genes (8): RSAD2 IFI6 LY6E SIAE SOSTDC1 AFF2 WIF1 PCNT
